Gene lists read by software from the paper's tables and supplementary files (Rummagene). Names were converted to human gene symbols, whatever the organism studied; row order is not kept.

Genes (18): ESRP1, UPF3B, FUS, HNRNPH1, SRSF1, PPIL1, ESRP2, SNRPN, PNN, HNRNPA1, LGALS3, PTBP2, MBNL2, SRSF12, RBFOX3, MBNL1, SRSF7, DDIT3
Column: 41467_2017_1216_MOESM5_ESM.xlsx-工作表1-Unnamed_7
Caption: were enriched (fold change > 10) in hESC/iPSCs compared with human fibroblasts (Supplementary Data **3**)  Supplementary Data 3

Genes (49): ZNF652, TNFAIP8L2-SCNM1, HIPK3, CSNK1G3, DOP1B, RRP7A, LMTK2, WDFY1, HLA-DRB5, MGAM, MAN1A2, H1-2, VRK1, GSE1, TUBA1B, ZRANB1, ITGAM, FKBP5, ILKAP, ASXL1, CDK11A, MTX1, MYO9B, FOXN3, KPNB1, BIRC6, SIRAL2, TNPO3, RELL1, FKBP8, SRBD1, SCMH1, MARK4, SFMBT1, TMCC1, PCMTD1, NFATC3, SP140L, SMARCA5, APOC1, ESYT2, BACH2, METTL3, CAMSAP1, AP1B1, MAN2A1, MBOAT2, CORO1C, TIMELESS
Column: 41467_2017_1216_MOESM3_ESM.xlsx-61_circRNAs-Unnamed_6
Caption: a human circRNA database that comprises candidates identified from various cell types6, and selected 6**1**  Supplementary Data 1

Paper: PMC5658440
